Paper: PMC12092682
Source: Rummagene, which extracts columns of genes from supplementary tables. Genes are given as human symbols even where the study used another organism, and not in the table's order.

Column: 41467_2025_59144_MOESM4_ESM.xlsx-Supplementary_Data_8-Unnamed_1
Genes (50): APC, AR, AXIN2, BMPR1A, CBL, CDC73, CDH1, CDK4, CDKN1B, CDKN2B, CREBBP, DICER1, DPYD, ENG, FANCF, FH, FLCN, KIT, KRAS, MET, MTAP, NF1, NF2, NKX2-1, NTRK1, PARN, PAX3, PRSS1, PTCH1, PTPN11, RAF1, RET, ROS1, SDHB, SEC23B, SHOC2, SLC5A5, SMAD4, SMAD9, SPRED1, SQSTM1, SUFU, TERT, TG, TNFRSF11A, TSC1, TSC2, VHL, WRAP53, WT1

Column: 41467_2025_59144_MOESM4_ESM.xlsx-Supplementary_Data_8-Unnamed_8
Genes (32): ALK, AR, AXIN2, BMPR1A, CASR, CBL, CDH1, CDK4, CDKN1B, DICER1, DPYD, EPCAM, FGFR2, MAML2, MAX, MET, NF1, NKX2-1, PDGFRA, PTCH1, PTEN, RET, SDHC, SMARCB1, SOS2, SPRED1, SQSTM1, SUFU, TSC2, VHL, WRAP53, WT1
